Paper: PMC4758399
Source: Rummagene, which extracts columns of genes from supplementary tables. Genes are given as human symbols even where the study used another organism, and not in the table's order.

Column: MEC-24-3559-s003.xlsx-Table_S5-Table_S5_Summary_of_polymorphism_among_VNI_and_VNB_isolates_at_each_locus; MEC-24-3559-s003.xlsx-Table_S7-Table_S7_Best_models_for_individual_locus_and_concatenate_sequence_estimated_by_jModelTest2
Caption: Table S1 Summary information of 614 environmental sampling sites in Botswana. Table S2 Mating types of 304 Cng isolates. City information for clinical strains is based on the patients’ residence areas. Table S3 The MLST allelic profiles of 141 Cng isolates from Botswana. Table S4 Summary of polymorphism among environmental isolates from different areas at each locus. Table S5 Summary of polymorphism among VNI and VNB isolates at each locus. Table S6 Indices of Association for two mating types of VNB strains. Table S7 Best models for individual locus and concatenate sequence estimated by jmodeltest2. Table S8 Shimodaira–Hasegawa (SH) tests for phylogenetic incongruence for all pairwise loci and the concatenated sequences of all loci (Merge). This test assumes alternative topologies are equal supported by data set of a locus. Here the * represents P‐value is <0.05, indicating significant difference of tree topologies for that pair loci  Click here for additional data file
Genes (5): SOD1, GPD1, CUBN, PLB1, USP7
